Paper: PMC7131892 (part 189 of 222)
Gene lists read by software from the paper's tables and supplementary files (Rummagene). Names were converted to human gene symbols, whatever the organism studied; row order is not kept.

Column: NIHMS1554664-supplement-Sup_DataSet_6.xlsx-Go_Neuron_BD-Unnamed_322
Genes (8): BCL2, DNAJC7, ENHO, EPS8, FMN2, HCRT, KIT, SIK2

Column: NIHMS1554664-supplement-Sup_DataSet_6.xlsx-Go_Neuron_BD-Unnamed_323
Genes (8): ANKK1, AQP4, AXIN2, CYLC2, GFRA1, LDLRAP1, PCSK9, SHANK1

Column: NIHMS1554664-supplement-Sup_DataSet_6.xlsx-Go_Neuron_BD-Unnamed_324
Genes (8): APOA2, CXCL16, DCLK2, GRM5, IL13, RABGAP1L, SLC9C1, TDRD9

Column: NIHMS1554664-supplement-Sup_DataSet_6.xlsx-Go_Neuron_BD-Unnamed_325
Genes (8): AKAP13, CXCL10, FARP1, KCNK7, MAP2K1, SHCBP1L, SYNJ1, TNFSF13

Column: NIHMS1554664-supplement-Sup_DataSet_6.xlsx-Go_Neuron_BD-Unnamed_326
Genes (8): CXCL11, CYB5R1, FGF11, KCNH6, KIT, PPM1D, RGS14, TRAPPC8

Column: NIHMS1554664-supplement-Sup_DataSet_6.xlsx-Go_Neuron_BD-Unnamed_327
Genes (8): ABCG1, ADPRHL1, CHRNA9, CXCL8, FGF19, NLRP14, PRKCE, TBC1D10B

Column: NIHMS1554664-supplement-Sup_DataSet_6.xlsx-Go_Neuron_BD-Unnamed_328
Genes (8): ANGPT1, C12orf76, FANCC, HSPB2, NRG4, PDXK, SOSTDC1, TAL1

Column: NIHMS1554664-supplement-Sup_DataSet_6.xlsx-Go_Neuron_BD-Unnamed_329
Genes (8): CDC25C, ITGB2, KSR2, PRKCE, RABGEF1, SLC26A9, WNT10B, WNT4

Column: NIHMS1554664-supplement-Sup_DataSet_6.xlsx-Go_Neuron_BD-Unnamed_330
Genes (8): CATSPER1, CDK5R2, CMTM8, FGD5, IL20, LSS, SPATA2, TP53RK

Column: NIHMS1554664-supplement-Sup_DataSet_6.xlsx-Go_Neuron_BD-Unnamed_331
Genes (8): CHRNA7, DEDD, FLCN, INHBB, MOS, RDH13, RGS19, TRH

Column: NIHMS1554664-supplement-Sup_DataSet_6.xlsx-Go_Neuron_BD-Unnamed_332
Genes (8): BMP10, CHRNB2, ELMO1, KCNE3, MAL, NPM2, NUDT6, OXSR1

Column: NIHMS1554664-supplement-Sup_DataSet_6.xlsx-Go_Neuron_BD-Unnamed_333
Genes (8): CELF3, FDPS, GRK2, MALT1, ORAI3, PDGFD, PSD3, TGFA

Column: NIHMS1554664-supplement-Sup_DataSet_6.xlsx-Go_Neuron_BD-Unnamed_334
Genes (8): ACE, ADCK5, GRIN1, NPPC, PATE1, PTH1R, RASGRP1, WHAMM

Column: NIHMS1554664-supplement-Sup_DataSet_6.xlsx-Go_Neuron_BD-Unnamed_335
Genes (8): ADORA1, AGAP5, FGFR4, MAP3K11, NPR2, NRTN, SCN4B, TIAM1

Column: NIHMS1554664-supplement-Sup_DataSet_6.xlsx-Go_Neuron_BD-Unnamed_336
Genes (8): ANO6, CKS1B, CYP3A4, FGF18, PLK3, PRKCE, RETNLB, RSPH1

Column: NIHMS1554664-supplement-Sup_DataSet_6.xlsx-Go_Neuron_BD-Unnamed_337
Genes (8): CXCL3, CYP11B1, HSF2BP, KCNA3, KCNK3, MOB1B, PELI3, RAB11FIP1

Column: NIHMS1554664-supplement-Sup_DataSet_6.xlsx-Go_Neuron_BD-Unnamed_338
Genes (8): AGFG1, BRSK2, CFAP157, CXCL5, IFNB1, KCNA2, NAPEPLD, PDE6D

Column: NIHMS1554664-supplement-Sup_DataSet_6.xlsx-Go_Neuron_BD-Unnamed_339
Genes (8): ATR, CCS, FDXR, KCNJ10, KLHL10, NRG1, PPBP, SCG2

Column: NIHMS1554664-supplement-Sup_DataSet_6.xlsx-Go_Neuron_BD-Unnamed_340
Genes (8): CALHM5, CCL11, KASH5, KIT, PDIK1L, PF4, PLCD3, RALGAPA1

Column: NIHMS1554664-supplement-Sup_DataSet_6.xlsx-Go_Neuron_BD-Unnamed_341
Genes (8): ALOX15, CCNE2, CXCL1, DGKI, HTR3C, PRL, RACGAP1, SH3PXD2B

Column: NIHMS1554664-supplement-Sup_DataSet_6.xlsx-Go_Neuron_BD-Unnamed_342
Genes (8): AQP11, BRAF, C1QTNF4, CCDC42, LRP5, RIN1, RPS6KB2, UCN

Column: NIHMS1554664-supplement-Sup_DataSet_6.xlsx-Go_Neuron_BD-Unnamed_343
Genes (8): ARHGAP1, CLK2, FGF19, FMNL2, HEYL, IL16, KCNG2, MEIOB

Column: NIHMS1554664-supplement-Sup_DataSet_6.xlsx-Go_Neuron_BD-Unnamed_344
Genes (8): INSL5, KCNE1, MAP3K19, NRG2, PLPP3, PRKAA2, PRKCD, TBC1D10C

Column: NIHMS1554664-supplement-Sup_DataSet_6.xlsx-Go_Neuron_BD-Unnamed_345
Genes (8): A2M, AIMP1, DHRS3, IL17D, PPP1R9A, PRF1, ULK1, WNT4

Column: NIHMS1554664-supplement-Sup_DataSet_6.xlsx-Go_Neuron_BD-Unnamed_346
Genes (8): CCL19, CDK5R1, FGF17, IL15, INHBB, NIM1K, SLC26A11, WNT4

Column: NIHMS1554664-supplement-Sup_DataSet_6.xlsx-Go_Neuron_BD-Unnamed_347
Genes (8): CARTPT, GFI1, HASPIN, HPGDS, KCNIP1, RABEP2, RAPGEF6, SAA1

Column: NIHMS1554664-supplement-Sup_DataSet_6.xlsx-Go_Neuron_BD-Unnamed_348
Genes (8): CCNYL1, FAM20C, IL3, JUN, KCNA4, RGL4, SGPP2, VEGFB

Column: NIHMS1554664-supplement-Sup_DataSet_6.xlsx-Go_Neuron_BD-Unnamed_349
Genes (8): ABR, CSF2, GABRG3, NPPC, PMVK, RIC8A, TSSK6, WFIKKN2

Column: NIHMS1554664-supplement-Sup_DataSet_6.xlsx-Go_Neuron_BD-Unnamed_350
Genes (8): ALS2CL, ERN1, GDF9, KCNJ14, LEP, PLB1, PTGIR, PYGO2

Column: NIHMS1554664-supplement-Sup_DataSet_6.xlsx-Go_Neuron_BD-Unnamed_351
Genes (8): BTC, CACNB4, GAK, HAND2, IHH, KALRN, PSAPL1, SHH

Column: NIHMS1554664-supplement-Sup_DataSet_6.xlsx-Go_Neuron_BD-Unnamed_352
Genes (8): AURKB, CIP2A, ELMOD2, INHBC, KCNK4, SLC45A2, TNFRSF11B, TRAPPC10

Column: NIHMS1554664-supplement-Sup_DataSet_6.xlsx-Go_Neuron_BD-Unnamed_353
Genes (8): CDC42EP4, CLK3, EIF5A2, KCNB2, NPPA, OSGIN2, RALGDS, RNF180

Column: NIHMS1554664-supplement-Sup_DataSet_6.xlsx-Go_Neuron_BD-Unnamed_354
Genes (8): CDK5, CLCF1, CSNK1A1L, F2, GRID1, ICA1L, STARD4, VAV2

Column: NIHMS1554664-supplement-Sup_DataSet_6.xlsx-Go_Neuron_BD-Unnamed_355
Genes (8): CALCB, GPER1, IL25, OTOP3, PAK2, PKN3, PRKRA, SFMBT1

Column: NIHMS1554664-supplement-Sup_DataSet_6.xlsx-Go_Neuron_BD-Unnamed_356
Genes (8): ABCA1, BDNF, CMTM5, GJC1, MAPK15, PAK2, POC1A, SPTBN4

Column: NIHMS1554664-supplement-Sup_DataSet_6.xlsx-Go_Neuron_BD-Unnamed_357
Genes (8): ALDH1A1, ARHGAP45, DEFB104A, FBN1, HMGB2, LMTK1, OTOP2, SHC1

Column: NIHMS1554664-supplement-Sup_DataSet_6.xlsx-Go_Neuron_BD-Unnamed_358
Genes (8): ADAD1, DAOA, DVL3, GAS6, INPPL1, METRNL, NETO1, PRKAG1

Column: NIHMS1554664-supplement-Sup_DataSet_6.xlsx-Go_Neuron_BD-Unnamed_359
Genes (8): CALHM3, DEFB104B, GRIN2C, HDGFL3, HPGD, LIMK2, RGS6, SERPINA12

Column: NIHMS1554664-supplement-Sup_DataSet_6.xlsx-Go_Neuron_BD-Unnamed_360
Genes (8): CAMK1D, CHRFAM7A, FMNL3, GDF9, GJD3, IFNW1, LIPC, RGS7

Column: NIHMS1554664-supplement-Sup_DataSet_6.xlsx-Go_Neuron_BD-Unnamed_361
Genes (8): CACNG2, GAS6, GRIN2A, PCBD1, PTTG1, RABEP2, RIPK4, TAMALIN

Column: NIHMS1554664-supplement-Sup_DataSet_6.xlsx-Go_Neuron_BD-Unnamed_362
Genes (8): CHEK2, DAZAP2, FGF19, GREM1, MOGAT2, PGAM2, SCN5A, UCN3

Column: NIHMS1554664-supplement-Sup_DataSet_6.xlsx-Go_Neuron_BD-Unnamed_363
Genes (8): ADAP2, AMBN, CYB5R2, DENND2D, IGF2, LRRC55, PRKD1, SOX17

Column: NIHMS1554664-supplement-Sup_DataSet_6.xlsx-Go_Neuron_BD-Unnamed_364
Genes (8): CDC42EP3, DEFB1, EFNA5, ERFE, KCNH8, NRBP2, PLD4, PSCA

Column: NIHMS1554664-supplement-Sup_DataSet_6.xlsx-Go_Neuron_BD-Unnamed_365
Genes (8): CD320, CDK10, DAND5, DENND5A, LDHC, RPS27L, SPTA1, SUN1

Column: NIHMS1554664-supplement-Sup_DataSet_6.xlsx-Go_Neuron_BD-Unnamed_366
Genes (8): ACAA2, KCNQ3, LYNX1, MAPK11, NOS3, NRG3, PNOC, SLMAP

Column: NIHMS1554664-supplement-Sup_DataSet_6.xlsx-Go_Neuron_BD-Unnamed_367
Genes (8): ARHGEF3, BMP1, F2, KCNJ12, MVD, PRKG1, RASA3, SPAG11B

Column: NIHMS1554664-supplement-Sup_DataSet_6.xlsx-Go_Neuron_BD-Unnamed_368
Genes (8): AIMP1, ARHGAP30, FNTA, GPD1, GREM2, GRK1, KCNK12, SLC4A2

Column: NIHMS1554664-supplement-Sup_DataSet_6.xlsx-Go_Neuron_BD-Unnamed_369
Genes (8): ACER1, ADIPOQ, ARAP1, BCR, GDNF, KCND2, MON1A, WASHC5

Column: NIHMS1554664-supplement-Sup_DataSet_6.xlsx-Go_Neuron_BD-Unnamed_370
Genes (8): BCR, FBXO8, IL12A, KCNH7, PENK, SBK2, SOAT2, SPMIP6

Column: NIHMS1554664-supplement-Sup_DataSet_6.xlsx-Go_Neuron_BD-Unnamed_371
Genes (8): CCL13, CYP7A1, ENHO, LRRC26, MAPK12, PRKACG, RANBP3L, RINL

Column: NIHMS1554664-supplement-Sup_DataSet_6.xlsx-Go_Neuron_BD-Unnamed_372
Genes (8): ACOX2, AGAP4, CLCNKB, KDM1B, PCSK9, SBK1, TNFSF15, WDR41

Column: NIHMS1554664-supplement-Sup_DataSet_6.xlsx-Go_Neuron_BD-Unnamed_373
Genes (8): AQP12A, C15orf62, DEGS2, IFNL1, IL13, LRRK2, RHOBTB3, STRBP

Column: NIHMS1554664-supplement-Sup_DataSet_6.xlsx-Go_Neuron_BD-Unnamed_374
Genes (8): CXCL10, EPGN, IL3, NOXA1, PPIP5K1, RPL10L, SLC24A3, STK40

Column: NIHMS1554664-supplement-Sup_DataSet_6.xlsx-Go_Neuron_BD-Unnamed_375
Genes (8): ANO9, CSF2, CXCL11, GAS6, INPP5D, SLX4, SOHLH1, STK31

Column: NIHMS1554664-supplement-Sup_DataSet_6.xlsx-Go_Neuron_BD-Unnamed_376
Genes (8): ADRB2, AQP12B, DAPK1, LRRK2, METTL3, PCSK9, PMCH, SYTL3

Column: NIHMS1554664-supplement-Sup_DataSet_6.xlsx-Go_Neuron_BD-Unnamed_377
Genes (8): ALKAL2, BMP8A, CEP57, CXCL8, NEK5, PTAFR, SCN10A, TAGAP

Column: NIHMS1554664-supplement-Sup_DataSet_6.xlsx-Go_Neuron_BD-Unnamed_378
Genes (8): IFNL2, JAM3, KCNQ5, MICALL2, NPR1, NRG4, PELI1, TBC1D28

Column: NIHMS1554664-supplement-Sup_DataSet_6.xlsx-Go_Neuron_BD-Unnamed_379
Genes (8): CALHM1, DPCD, GAPVD1, IRAK4, MACC1, NLGN1, SRGAP3, ZEB2

Column: NIHMS1554664-supplement-Sup_DataSet_6.xlsx-Go_Neuron_BD-Unnamed_380
Genes (8): FAM3B, FASN, GRK6, NOXO1, P2RY1, RASA3, STOML2, TBATA

Column: NIHMS1554664-supplement-Sup_DataSet_6.xlsx-Go_Neuron_BD-Unnamed_381
Genes (8): ALKAL1, ARHGEF40, C1QTNF12, CNBP, HTR3E, RPS6KL1, SGPL1, WNT10B

Column: NIHMS1554664-supplement-Sup_DataSet_6.xlsx-Go_Neuron_BD-Unnamed_382
Genes (8): CATSPER2, FRS2, GDF3, HTR3D, NF1, NLGN2, PIM3, TACR3

Column: NIHMS1554664-supplement-Sup_DataSet_6.xlsx-Go_Neuron_BD-Unnamed_383
Genes (8): CMTM8, DENND2B, EFNA5, GABRA5, GM2A, MARF1, P2RY1, TLK1

Column: NIHMS1554664-supplement-Sup_DataSet_6.xlsx-Go_Neuron_BD-Unnamed_384
Genes (8): CLCNKA, CLPSL2, CSF1, ITGAM, PLK1, PRKCB, STK39, TRH

Column: NIHMS1554664-supplement-Sup_DataSet_6.xlsx-Go_Neuron_BD-Unnamed_385
Genes (8): AP1G1, CDC42BPB, COLEC10, ELOVL6, MEI1, NUDT6, PDE2A, RGPD4

Column: NIHMS1554664-supplement-Sup_DataSet_6.xlsx-Go_Neuron_BD-Unnamed_386
Genes (8): ARHGEF12, GAST, GPR37, KCNK18, MTOR, PDGFD, SGSM1, TBC1D21

Column: NIHMS1554664-supplement-Sup_DataSet_6.xlsx-Go_Neuron_BD-Unnamed_387
Genes (8): ALPK2, GPX4, JAG2, PATE1, SDR16C5, SRGAP1, TBC1D2B, ZACN

Column: NIHMS1554664-supplement-Sup_DataSet_6.xlsx-Go_Neuron_BD-Unnamed_388
Genes (8): GMFB, IFNE, KCNJ11, KLHL26, NRTN, P2RY6, STKLD1, TBC1D16

Column: NIHMS1554664-supplement-Sup_DataSet_6.xlsx-Go_Neuron_BD-Unnamed_389
Genes (8): FLRT2, GRK5, GUCA2A, KMT2D, MYO5B, PAH, PRKCE, TRPV2

Column: NIHMS1554664-supplement-Sup_DataSet_6.xlsx-Go_Neuron_BD-Unnamed_390
Genes (8): AXL, BCL2, CDNF, GABRD, RAB8A, SIPA1L1, SOCS5, TOP1

Column: NIHMS1554664-supplement-Sup_DataSet_6.xlsx-Go_Neuron_BD-Unnamed_391
Genes (8): CTNNB1, MAP3K3, NETO2, NTF3, P2RX2, PSAP, PTEN, TRAPPC9

Column: NIHMS1554664-supplement-Sup_DataSet_6.xlsx-Go_Neuron_BD-Unnamed_392
Genes (8): BMPR2, DPAGT1, GPHRB, KCNK3, MMP17, NRG3, PAFAH1B2, RILP

Column: NIHMS1554664-supplement-Sup_DataSet_6.xlsx-Go_Neuron_BD-Unnamed_393
Genes (8): CALM1, CDKL4, CYP7B1, IFNA10, IFNB1, LRRIQ4, RAB3IL1, SEPTIN2

Column: NIHMS1554664-supplement-Sup_DataSet_6.xlsx-Go_Neuron_BD-Unnamed_394
Genes (8): ARHGAP11A, DHCR7, MAPT, MOBP, PTEN, SLC24A5, TSSK2, TXNDC2

Column: NIHMS1554664-supplement-Sup_DataSet_6.xlsx-Go_Neuron_BD-Unnamed_395
Genes (8): ADH6, ARF4, ARHGEF15, CATSPER4, FGF3, ING2, SCG2, STK38L

Column: NIHMS1554664-supplement-Sup_DataSet_6.xlsx-Go_Neuron_BD-Unnamed_396
Genes (8): ADAM29, CALHM6, CCK, CCL11, COQ2, RHOH, RUNDC1, TSSK1B

Column: NIHMS1554664-supplement-Sup_DataSet_6.xlsx-Go_Neuron_BD-Unnamed_397
Genes (8): ADAM18, CHML, CHUK, GJB3, INSM1, LYPD6, PRL, TRAPPC11

Column: NIHMS1554664-supplement-Sup_DataSet_6.xlsx-Go_Neuron_BD-Unnamed_398
Genes (8): ANKRD49, ARV1, C1QTNF4, CLDN4, CSNK1E, GFRA2, IL40, INPP5B

Column: NIHMS1554664-supplement-Sup_DataSet_6.xlsx-Go_Neuron_BD-Unnamed_399
Genes (8): GDNF, IL16, PDILT, PHACTR4, RYR1, SBK3, SULT1B1, WNT7B

Column: NIHMS1554664-supplement-Sup_DataSet_6.xlsx-Go_Neuron_BD-Unnamed_400
Genes (8): CACNA1H, CLPSL1, ELSPBP1, INSL5, NME2, NUDT4, STXBP6, ZP3

Column: NIHMS1554664-supplement-Sup_DataSet_6.xlsx-Go_Neuron_BD-Unnamed_401
Genes (8): AGAP6, BNC1, CDK11B, GPR15LG, IL17D, IRS1, LEP, TRPV1

Column: NIHMS1554664-supplement-Sup_DataSet_6.xlsx-Go_Neuron_BD-Unnamed_402
Genes (8): CCL19, CDK3, CHRNG, GK5, IFNA2, RACK1, TBC1D10B, ZNF35

Column: NIHMS1554664-supplement-Sup_DataSet_6.xlsx-Go_Neuron_BD-Unnamed_403
Genes (8): APOF, CRTAP, P2RY12, PRKDC, QRFP, SCN8A, TBC1D8, VEGFB

Column: NIHMS1554664-supplement-Sup_DataSet_6.xlsx-Go_Neuron_BD-Unnamed_404
Genes (8): ANXA6, CSNK2A3, IP6K1, ITSN1, LEP, OSTN, PTK2, SPATA24

Column: NIHMS1554664-supplement-Sup_DataSet_6.xlsx-Go_Neuron_BD-Unnamed_405
Genes (7): ARHGAP19, BTC, GTSF1, LRRC8B, RGPD8, SPHK1, UTS2B

Column: NIHMS1554664-supplement-Sup_DataSet_6.xlsx-Go_Neuron_BD-Unnamed_406
Genes (7): CGB5, CNIH2, GCNT4, KCNMB2, NRG4, SIPA1, ZNF296

Column: NIHMS1554664-supplement-Sup_DataSet_6.xlsx-Go_Neuron_BD-Unnamed_407
Genes (7): ACER2, CACNA1E, FSHR, INHBC, MYRIP, TBC1D26, VSTM1

Column: NIHMS1554664-supplement-Sup_DataSet_6.xlsx-Go_Neuron_BD-Unnamed_408
Genes (6): CCT8L2, DENND5B, GBA1, HMGB1, NPPA, PAQR8

Column: NIHMS1554664-supplement-Sup_DataSet_6.xlsx-Go_Neuron_BD-Unnamed_409
Genes (7): AKAP13, CGB7, CLCF1, CNGA1, ERCC6, HTR1A, KRT9

Column: NIHMS1554664-supplement-Sup_DataSet_6.xlsx-Go_Neuron_BD-Unnamed_410
Genes (7): ADH7, APOC2, CALCB, FOXE1, MROH2B, NRTN, RYR2

Column: NIHMS1554664-supplement-Sup_DataSet_6.xlsx-Go_Neuron_BD-Unnamed_411
Genes (7): BCL2L1, CALM1, CHMP6, CYP11B2, FAM3C, IRGM, PLEKHG5

Column: NIHMS1554664-supplement-Sup_DataSet_6.xlsx-Go_Neuron_BD-Unnamed_412
Genes (7): ARHGAP8, BDNF, GMFB, GRIN3A, PDE3A, RASGRP4, TH

Column: NIHMS1554664-supplement-Sup_DataSet_6.xlsx-Go_Neuron_BD-Unnamed_413
Genes (7): ARHGDIG, CYP8B1, GJC2, IFNL3, METRNL, OVOL1, TRAPPC12

Column: NIHMS1554664-supplement-Sup_DataSet_6.xlsx-Go_Neuron_BD-Unnamed_414
Genes (7): ARFGAP3, CCDC63, D2HGDH, GNB2, IFNW1, IL27, RYR3

Column: NIHMS1554664-supplement-Sup_DataSet_6.xlsx-Go_Neuron_BD-Unnamed_415
Genes (7): CLN8, GUCA2A, NALF1, PGAM5, RABEP2, RASGRP1, SLC2A14

Column: NIHMS1554664-supplement-Sup_DataSet_6.xlsx-Go_Neuron_BD-Unnamed_416
Genes (7): ASIC3, IQCF1, MAP3K11, PDGFA, PLCB1, RGS21, UCN3

Column: NIHMS1554664-supplement-Sup_DataSet_6.xlsx-Go_Neuron_BD-Unnamed_417
Genes (6): AMBN, GALP, GALR2, IHO1, NET1, VDAC1

Column: NIHMS1554664-supplement-Sup_DataSet_6.xlsx-Go_Neuron_BD-Unnamed_418
Genes (6): ABAT, ERFE, KCNU1, MST1, NMB, SPTBN2

Column: NIHMS1554664-supplement-Sup_DataSet_6.xlsx-Go_Neuron_BD-Unnamed_419
Genes (6): AGFG1, DAND5, DENND4A, FXYD7, GRIN2A, IFNA1

Column: NIHMS1554664-supplement-Sup_DataSet_6.xlsx-Go_Neuron_BD-Unnamed_420
Genes (6): BTBD9, FAM3D, NRXN1, RIN1, SLC26A6, TOPAZ1

Column: NIHMS1554664-supplement-Sup_DataSet_6.xlsx-Go_Neuron_BD-Unnamed_421
Genes (6): AQP1, BTC, CSHL1, LRRC51, SOCS4, TDRD12

Column: NIHMS1554664-supplement-Sup_DataSet_6.xlsx-Go_Neuron_BD-Unnamed_422
Genes (5): DENND6A, IL31, LYNX1, PGP, SLCO4C1

Column: NIHMS1554664-supplement-Sup_DataSet_6.xlsx-Go_Neuron_BD-Unnamed_423
Genes (6): ALDH1A3, CGB8, F2, FXYD6-FXYD2, KCTD13, LEP

Column: NIHMS1554664-supplement-Sup_DataSet_6.xlsx-Go_Neuron_BD-Unnamed_424
Genes (5): APOBR, ARHGAP1, CSH2, GPR149, GREM2

Column: NIHMS1554664-supplement-Sup_DataSet_6.xlsx-Go_Neuron_BD-Unnamed_425
Genes (6): ADIPOQ, ASIC5, CATSPER1, CCL27, DRD1, TBC1D10C

Column: NIHMS1554664-supplement-Sup_DataSet_6.xlsx-Go_Neuron_BD-Unnamed_426
Genes (6): DENND2C, DGAT1, FOSL1, IFNA7, PENK, SLC5A8

Column: NIHMS1554664-supplement-Sup_DataSet_6.xlsx-Go_Neuron_BD-Unnamed_427
Genes (6): BNIP3, CCL13, CKLF, FXYD1, INPP5J, PRM1

Column: NIHMS1554664-supplement-Sup_DataSet_6.xlsx-Go_Neuron_BD-Unnamed_428
Genes (5): CERS1, CTDNEP1, PRKN, RNF152, TNFSF15

Column: NIHMS1554664-supplement-Sup_DataSet_6.xlsx-Go_Neuron_BD-Unnamed_429
Genes (6): GRIN1, GRIN2B, NTF4, PHLDA2, SP1, ZSCAN2

Column: NIHMS1554664-supplement-Sup_DataSet_6.xlsx-Go_Neuron_BD-Unnamed_430
Genes (5): CNTD1, IFNA14, IFNL1, PMEL, SMCR8

Column: NIHMS1554664-supplement-Sup_DataSet_6.xlsx-Go_Neuron_BD-Unnamed_431
Genes (5): CAV3, CYP2R1, DEAF1, IFNA13, ULK1

Column: NIHMS1554664-supplement-Sup_DataSet_6.xlsx-Go_Neuron_BD-Unnamed_432
Genes (5): CYP4F2, EPGN, GRB2, IFNA17, NR2C2

Column: NIHMS1554664-supplement-Sup_DataSet_6.xlsx-Go_Neuron_BD-Unnamed_433
Genes (5): CYP4F12, GAS6, IFNA4, NECTIN3, RIC8A

Column: NIHMS1554664-supplement-Sup_DataSet_6.xlsx-Go_Neuron_BD-Unnamed_434
Genes (5): ALS2CL, CAPZA3, PATE4, PMCH, RXRA

Column: NIHMS1554664-supplement-Sup_DataSet_6.xlsx-Go_Neuron_BD-Unnamed_435
Genes (5): BMP8A, CIMAP1A, ERBB4, INSIG1, TNFSF12

Column: NIHMS1554664-supplement-Sup_DataSet_6.xlsx-Go_Neuron_BD-Unnamed_436
Genes (5): C1QTNF9, CYP4F3, DPY19L2, NOG, RCC2

Column: NIHMS1554664-supplement-Sup_DataSet_6.xlsx-Go_Neuron_BD-Unnamed_437
Genes (5): CDC42EP4, CYP27C1, IFNL2, MIF, SPATA31E1

Column: NIHMS1554664-supplement-Sup_DataSet_6.xlsx-Go_Neuron_BD-Unnamed_438
Genes (5): CRIPTO, CYP4A11, MACC1, RCC1, TSSK6

Column: NIHMS1554664-supplement-Sup_DataSet_6.xlsx-Go_Neuron_BD-Unnamed_439
Genes (5): CORT, FAM3B, PAK2, PLCD1, PRM3

Column: NIHMS1554664-supplement-Sup_DataSet_6.xlsx-Go_Neuron_BD-Unnamed_440
Genes (5): AKR1C1, C1QTNF12, CNTF, TNP2, TRAPPC5

Column: NIHMS1554664-supplement-Sup_DataSet_6.xlsx-Go_Neuron_BD-Unnamed_441
Genes (5): CYP26C1, GDF3, LEFTY1, MCMDC2, RPH3AL

Column: NIHMS1554664-supplement-Sup_DataSet_6.xlsx-Go_Neuron_BD-Unnamed_442
Genes (5): ADH1A, C14orf39, CSF1, INSL3, RNF41

Column: NIHMS1554664-supplement-Sup_DataSet_6.xlsx-Go_Neuron_BD-Unnamed_443
Genes (5): GAST, GGN, SLC24A5, TNFSF12-TNFSF13, TRAPPC6B

Column: NIHMS1554664-supplement-Sup_DataSet_6.xlsx-Go_Neuron_BD-Unnamed_444
Genes (5): ANXA2, ASAH2, CALR, CENPS-CORT, JAG2

Column: NIHMS1554664-supplement-Sup_DataSet_6.xlsx-Go_Neuron_BD-Unnamed_445
Genes (5): AKR1C3, IFNE, INS, RNF151, SPATA13

Column: NIHMS1554664-supplement-Sup_DataSet_6.xlsx-Go_Neuron_BD-Unnamed_446
Genes (5): ADH7, ARHGEF37, CDNF, CLEC12B, PLD6

Column: NIHMS1554664-supplement-Sup_DataSet_6.xlsx-Go_Neuron_BD-Unnamed_447
Genes (5): GH1, GK2, NTF3, RABIF, SEPTIN1

Column: NIHMS1554664-supplement-Sup_DataSet_6.xlsx-Go_Neuron_BD-Unnamed_448
Genes (5): GDPGP1, MIA, NRG3, SULT1A1, TDRD6

Column: NIHMS1554664-supplement-Sup_DataSet_6.xlsx-Go_Neuron_BD-Unnamed_450
Genes (5): ADH1B, CGB1, MAPT, MEIOC, XPOT

Column: NIHMS1554664-supplement-Sup_DataSet_6.xlsx-GO_Neuron_SCZ-intersection
Genes (196): AASS, ABCC2, ABCC8, ABHD5, ACTB, ADAM15, ADIPOR2, AGBL5, AGK, AGO1, AKAP8L, ALS2, ALX4, AMBRA1, ANKRD54, AP2B1, ARF5, ATG16L1, ATP1A2, ATP2C1, ATP6V0A1, B4GALT7, BAD, BAIAP3, BRCA1, BTBD1, CACNA1G, CACNA1S, CALCOCO1, CAMK2B, CAPN3, CASP10, CD4, CDC42, CELSR3, CENPM, CENPQ, CFH, CFLAR, CFTR, CHMP4B, CHMP5, CHRM3, CHRNA3, CNTN1, COX10, CP, CREBBP, CROT, CTDP1, CTNNA1, CTNNA2, CUL3, CYP26B1, CYP51A1, CYTH3, DCN, DDHD2, DDX11, DLG1, DNAH9, DNAJC10, DVL2, EED, EIF2AK2, EIF2B3, ELOVL5, ENPP4, ERCC8, ERLEC1, EXOSC7, FAS, FGF10, FGR, FHIP1B, FLT3LG, FOXC1, FOXP1, FUT8, FYN, GABRA1, GCDH, GCLC, GDE1, GLG1, GUCY1B1, HEXB, HMGA2, HPN, HSPB6, IFNA6, IGF2BP2, ING3, INPP4B, ITGA3, JMJD6, KCNQ1, KDM1A, KDM2B, KIF2A, KLC1, KMT2E, KRIT1, LAP3, LRP6, MAD1L1, MAN2B2, MAP2K4, MARK4, ME1, MED24, MKS1, MSR1, MTMR4, MTMR7, MYLK, NCAPH2, NDUFAF7, NEO1, NFKB1, NLRP1, NME1-NME2, NOA1, NR1H3, NR1H4, NSUN2, OPRD1, P2RX7, PAFAH1B1, PARK7, PDK4, PGM3, PHF20, PIAS1, PIK3C2A, PITPNM2, PLXND1, PNKP, POLR2J, PON1, PPP2R5B, PRKAR2B, PRKCH, PSEN1, PSME4, PTBP1, PTK2B, PTPRC, RAB27A, RAB27B, RAD51, RAD52, RBM5, RBMS3, RECQL, REV3L, RFX3, RHOA, RNF216, RORA, ROS1, SCARB1, SCIN, SELE, SEMA3F, SLC22A16, SLC25A13, SLC30A9, SLC35H1, SLC44A1, SLC4A1, SNAP91, SNX11, SNX8, SOX8, SPAG9, SPATA7, SPCS1, SPI1, SREBF1, SRRT, STPG1, SYT7, TBC1D10A, THRAP3, TNIP3, TP53BP1, TRIM37, UBA6, UPF1, USH1C, USP36, UTP18, VPS35, VRK2, WNT16

Column: NIHMS1554664-supplement-Sup_DataSet_6.xlsx-GO_Neuron_SCZ-Unnamed_9
Genes (239): AADAT, ABCC8, ABHD5, ACAA1, ACADVL, ACP3, ACSM3, ACTB, ADCY2, ADGRF5, ADSS2, AGA, AGO3, ALMS1, ALOX5, ALS2, AMBRA1, AP2B1, AP2S1, AP3D1, ARID4A, ATP1A2, ATP5MJ, BAD, BRCA1, CACNA1I, CACNB1, CAMK2B, CASP10, CD6, CDC42, CENPT, CFLAR, CFTR, CHADL, CHD8, CHMP4B, CHMP5, CHRNA3, CHRNA4, CLU, COL11A1, COMT, COPZ2, CORO1A, CP, CPS1, CREBBP, CROT, CRTC3, CTNNA1, CTNNA2, CUBN, CUL3, CYLD, DDHD2, DDX11, DGAT2, DHX33, DLG1, DLG4, DNAH9, DNAJA1, DNM2, DTNBP1, DVL1, DVL2, DYNC1I2, EDC4, EIF2AK2, ELAVL4, ELOVL5, EP300, ERCC8, ETF1, ETV1, EVX1, FGF10, FNIP2, FOLH1, FOXP1, FUT8, FXR1, FYN, GABRG2, GDPD3, GLRX2, GTF2IRD1, GTF3C1, GTPBP1, HAS1, HDAC7, HEXB, HIF1A, HIP1R, HIPK2, HOMER3, HSD17B6, IFNA8, IFRD1, ING3, IRF3, ITGA2B, ITGA3, JAK2, KCNQ1, KDM1A, KDM4A, KDM7A, KIF1B, KIF20A, KIF22, KMT2A, KMT2E, KPNA6, KRIT1, LIMA1, LRP1, LRP6, LTK, MACROH2A2, MAN2B2, MAP3K9, MAP4K3, MAPK1, MAPK8IP2, MED17, MED24, MKS1, MLH1, MMP16, MRE11, MTG2, MVP, MYO16, NANS, NDUFAB1, NFKB1, NFKBIA, NME1-NME2, NOP58, NPC1L1, NR1H3, NR1H4, NSMAF, NUB1, NUDCD3, OVGP1, P2RX7, PAFAH1B1, PGM3, PICALM, PIK3C3, PIK3CB, PITPNM2, PKD1, PLCB2, PNKP, PNPLA5, POLB, PPIF, PPP2R3A, PPP2R5B, PPP5C, PRDM1, PRKCZ, PSEN1, PSMB1, PTK2B, PTPRN, PUS7, RALBP1, RANBP1, RARB, RECQL, REV3L, REXO2, RHOA, RIF1, RORA, RPGRIP1L, RPS6KA2, RPS6KB1, SCARB1, SCIN, SF3A1, SGSM3, SIRT2, SLC11A1, SLC12A2, SLC1A3, SLC30A9, SLC4A1, SLC4A8, SMG6, SNAI2, SNX1, SNX11, SOX10, SPAST, SPDL1, SPRTN, SREBF1, SRF, ST3GAL6, SYPL1, SYT13, SYT7, TAC1, TBC1D10A, TEKT2, TFAM, TGFBR2, THBS4, THOC5, TIMP2, TMED2, TMEM176A, TP53BP1, TP63, TRIT1, TXNL1, UFD1, UNC13D, UPF1, USH2A, USP46, VAMP3, VCL, VPS29, VRK2, WNK1, XRCC3, XYLT2, YWHAE, ZC3H7B, ZFYVE21, ZNF207, ZNF423

Column: NIHMS1554664-supplement-Sup_DataSet_6.xlsx-GO_Neuron_SCZ-Unnamed_10
Genes (250): ABCB5, ACACB, ACHE, ACP3, ACTB, ACTL6B, ADCY2, AGBL5, AGO1, AGO3, AKAP6, ALDH5A1, ALDOA, ALOX5, AP3D1, APPBP2, ATP6V0A1, AURKA, B4GALT1, BAD, BAX, BMPR2, BRCA1, BTBD1, CACNA1C, CANX, CAPN1, CASQ2, CD74, CD79B, CDC42, CDH1, CDH19, CDK5RAP1, CDKL3, CENPA, CFLAR, CHD8, CHDH, CHMP2A, CHMP4B, CHRNA4, CHRNB4, CORO1A, CROT, CRY1, CTDP1, CTNNA1, CTNNA2, CUL3, CUL7, CYB561, CYP26B1, CYTH3, DAO, DCUN1D1, DEPDC1, DGAT2, DGCR8, DLG1, DLX2, DNAH11, DNAJA4, DNMT3B, DPYSL2, DTNBP1, E2F1, EDEM2, ELAC2, ELOVL1, ENG, EPHA5, EPS15, ERBB4, ERLEC1, EXOSC5, EZR, FDFT1, FGF21, FOXC1, FOXO3, FYN, FZD3, GABBR2, GABRG2, GATB, GCKR, GLRA1, GLRB, GUCY2D, H2AZ2, HADHA, HDAC10, HIF1A, HIPK2, HNF1A, HPF1, HSF2, HSP90AA1, HTR2A, IFNA21, IL12RB1, IP6K2, IRAK3, JAG1, JAK2, KAT8, KCNK2, KDM1A, KDM4A, KIF1B, KIF2A, KIFAP3, KITLG, KMT2E, LRCH4, LRP1, LRP6, LUC7L, MAP2K6, MAP2K7, MAP4, MAPK1, MAPK14, MAPK3, MCAM, MED17, MED24, MEF2C, METTL13, MEX3D, MGAT4A, MOCS1, MRE11, MRGBP, MRI1, MSMO1, MYLK, MYOC, MYOM2, NDUFAB1, NDUFS1, NFKB1, NGEF, NISCH, NR1H3, NR1H4, NRBF2, NRP1, NSF, NTSR1, NUMBL, OAZ1, OLA1, P2RX7, PAFAH1B1, PALS1, PARK7, PARP3, PCGF6, PHLPP2, PIAS1, PIAS2, PIK3CB, PLA2G15, PLCH2, PLXND1, PMM1, PNPLA3, POLR2J, POLR3B, PPARGC1A, PPM1A, PPP2R3A, PPP2R5B, PPP2R5D, PRKCH, PSEN1, PSMA4, PSMD7, PSME4, PTN, PTPN6, RAB14, RAB21, RALBP1, RANGAP1, RARB, RC3H1, RCOR1, RETSAT, RFX3, RHOA, RNF14, ROS1, RTN4R, RUFY3, SBNO2, SCARB1, SCIN, SDCCAG8, SEL1L, SFRP1, SLC11A1, SLC39A14, SLC9A1, SMARCB1, SMDT1, SNAP25, SNAP91, SNTA1, SNU13, SNX1, SNX19, SNX6, SPAST, SPR, SREBF1, ST3GAL6, STRAP, STX17, SYT13, TAC1, TAOK2, TBC1D5, TBXAS1, TCF4, THRAP3, TIE1, TIMP2, TMED2, TNFRSF1A, TNPO3, TNRC6B, TP53BP1, TP63, TPH1, TRERF1, TTLL1, TUBG2, UNG, USP13, VDR, VIM, WASL, WDR3, XRCC5, XYLT2, ZFYVE21, ZMYND10

Column: NIHMS1554664-supplement-Sup_DataSet_6.xlsx-GO_Neuron_SCZ-Unnamed_11
Genes (270): AANAT, ABCB1, ABCC2, ABHD5, ACAA1, ACTB, ACTR3C, ADAMTS7, ADCY3, ADGRA2, ADGRF1, ADRA1A, ADSS2, AGO1, AGO4, AKAP8, AMBRA1, ANAPC5, ARID1B, ASNS, ASPM, ATAD1, ATG5, ATP2B4, ATP6V0A1, ATP6V1H, B4GALT1, B4GALT7, BAX, BAZ1B, BRCA1, BRD8, BTBD1, C12orf57, CACNA1C, CACNA1D, CACNA1S, CALCR, CAMK2B, CASQ1, CASR, CAV1, CBL, CCL20, CD38, CD74, CDC42, CDK5, CEP41, CFL2, CHDH, CHMP5, CHRNA2, CLCN6, CLTCL1, CNTN1, CPEB1, CREB3L1, CREBBP, CTNNA1, CTNNA2, CUL3, CYTH3, DERL2, DGCR8, DGKZ, DIS3, DLG1, DLX5, DMGDH, DNAH1, DNAH11, DNAJA2, DNAJC10, DNAJC15, DRD2, DSG2, DTNBP1, DVL1, EFL1, EIF2AK2, EIF5, ELL, EPAS1, EPB41L2, EPN2, ERCC1, EYS, FA2H, FBXL15, FGF8, FKBP1A, FSCN1, FZD3, GABARAPL2, GABRA2, GCKR, GGA1, GNA15, GNPNAT1, GRAP2, GRIA1, GUCY2D, H3C14, HACD3, HADHA, HIPK2, HNRNPC, HNRNPK, HSP90AB1, HSPA5, IFNA5, IFNA6, IGSF9B, IL23A, IL33, INPP5D, IRF3, ITGA6, ITGA8, ITPR2, JADE1, JAK2, JMJD6, KDM2B, KIF16B, KIF1B, KIF22, KIF2A, KMT2C, LCP2, LIPC, LIPG, LRP4, LTK, MAN2B1, MAPK1, MAPK8IP1, MAPK8IP2, MAPRE3, MARK2, MBD2, MED1, MED29, MGST1, MON2, MSH6, MT3, MUL1, MVP, MYO16, MYO9A, NAA40, NAT8, NCAPG, NDUFA6, NDUFS1, NEO1, NFATC2, NFKB1, NFYC, NOD1, NOP14, NOP58, NR1H2, NRG1, NSUN2, NTN4, NUBP2, OVGP1, P2RX7, PAFAH1B1, PALS1, PARK7, PAX2, PDE10A, PDGFB, PDK2, PHOX2B, PHPT1, PIK3C3, PKD1, PLCB3, PLCL1, POLA2, POMGNT1, PPARG, PPARGC1A, PPP2R3A, PRDM11, PRDX6, PRKAR2B, PROX1, PRPF31, PRSS22, PSEN1, PSMC4, PSMD9, PTBP1, PTK2B, QKI, RAB38, RABEP1, RABGGTA, RAD51, RANBP1, RANBP9, RBX1, RHOA, RIF1, RNASET2, RPGRIP1, RRP12, RTN4R, SACS, SAMD4A, SCARB1, SDCCAG8, SEZ6, SH3RF1, SIRT4, SLC18A1, SLC30A3, SLC38A7, SLC8A3, SLC9A1, SMAP1, SMCHD1, SMG6, SNAI2, SNX1, SOX8, SPAG9, SPO11, SPTBN1, SREBF1, SRF, ST3GAL3, ST6GALNAC1, STAM2, STRN, STX17, SYT1, SYT13, TBC1D5, TGFBR3, THRAP3, THUMPD3, TNK2, TNPO1, TNRC6B, TOP2A, TPO, TRIO, TRPA1, TRPC4, TRPV4, TUBGCP6, UBR2, UPF1, USP13, VPS4A, VRK2, WBP11, WDR81, XBP1, XRCC5, ZAP70, ZFAND6, ZRANB1

Column: NIHMS1554664-supplement-Sup_DataSet_6.xlsx-GO_Neuron_SCZ-Unnamed_12
Genes (268): AADAC, AASS, ACACB, ACD, ACO2, ACTB, ADCY3, AGO4, AK1, AKAP7, AKAP8, AKAP8L, AKR7A2, ALAS1, ALDH18A1, ANK1, ANKFY1, AP3D1, APOC2, ARPC3, ATP2B4, ATP7B, ATXN7L3, AXIN1, B4GALT1, BAG4, BAIAP3, BAX, BHMT, BPNT2, BRAP, C1GALT1, CACNA1A, CACNA1C, CAD, CAPN3, CASR, CCAR1, CDC42, CDH7, CENPA, CHMP2A, CHRM3, CHRNA4, CHRNB2, CHRNB4, CIT, CLASP1, CLCN6, CLEC18B, CNOT2, CNOT4, COL1A1, COMT, CRAT, CSK, CTDP1, CTNNA1, CTNNA2, CUL3, CUL9, DAG1, DCN, DEF6, DHDDS, DHX33, DLG1, DNAH1, DNAH7, DNAJA1, DND1, DTNBP1, EDEM2, EFNA2, ELOVL1, ENG, ENO3, ENPP2, EPB41L3, EPC1, EPS15, ERCC2, ERCC8, ETV1, EVI5, EZR, FAM13B, FARP2, FBXW4, FGF21, FGFR1, FOXC1, FOXP1, FOXP2, FSTL3, FYN, GABRA1, GABRG1, GAL3ST1, GFUS, GGCX, GLS, GOPC, GRIA1, GUCY1A2, H2BC18, HIC1, HIPK2, HPN, HSPD1, IFNA16, IFNA8, INPP5D, KCNQ2, KDM4A, KDM5A, KIF2A, KIFAP3, KMT2A, LARGE2, LCAT, LEF1, LIN7B, LMAN1, LMO3, LPAR2, LRP8, LTBP1, MACROH2A1, MAGI3, MAIP1, MAN2B1, MANBA, MAP1A, MAP2K4, MAP3K4, MAP4, MAPK1, MAPK14, MAPK3, MARK2, MARK4, MARVELD3, MCM6, ME1, MED15, MEF2C, MIA3, MICALL2, MRE11, MSX2, MYH7, MYO15A, MYOG, MYOM2, NAPRT, NAT10, NDUFA13, NEDD4L, NFAT5, NFKB1, NISCH, NME5, NMT1, NR0B2, NR1H2, NR1H4, NSFL1C, NSUN2, NUAK1, P2RX7, PARK7, PBX4, PCDH15, PDE1A, PDGFB, PDGFRB, PDIA5, PES1, PGAP1, PHF21A, PHF24, PHGDH, PICALM, PIK3CB, PLCH2, PLCL2, PLEKHA1, POLR2B, POLR3G, POP7, PPARG, PPP2R5B, PPP3CA, PRDX6, PRKD1, PSEN1, PTK2B, PTK7, PTPRC, PTPRN, PTPRU, PUM1, RAB27B, RAD23B, RHBDD2, RHOA, RNF4, RORA, SALL4, SCARB1, SEMA3G, SF3A2, SH3GL3, SKAP1, SLC1A1, SLC27A5, SLC34A1, SLC39A14, SLC4A8, SLC6A4, SLC7A6, SLC9A1, SNAP91, SNU13, SPCS1, SPI1, SREBF1, SREBF2, SRF, STAT1, STIMATE-MUSTN1, STUB1, SULF1, TAF6, TBC1D13, TBXAS1, TGFBR2, THBS4, THRAP3, TLR2, TMEM175, TNPO3, TPR, TRIO, TRIP4, TTC7A, TUBG1, TXN, UBA6, UBE2I, UQCRC1, USP2, USP28, VAMP3, VCAN, VCP, VPS33A, VPS37B, WAPL, WHRN, XBP1, XRCC5, XRN2, ZCCHC8, ZDHHC6, ZRANB1, ZW10

Column: NIHMS1554664-supplement-Sup_DataSet_6.xlsx-GO_Neuron_SCZ-Unnamed_13
Genes (267): ABCB4, ACTB, ACVR2A, ADCY10, ADCY2, ADCY8, ADD2, ADGRF5, AGO4, AK1, AKAP1, ALAS1, ANXA9, AP3M2, APOC2, ARHGAP31, ASCL1, ATF4, ATP1A2, ATP1B3, ATP9A, BAG5, BAX, BCAT1, BCL10, BHMT, BIRC2, BIRC3, BMP7, BRPF3, CACNA1C, CACNA1D, CAPN3, CCAR1, CCDC6, CD244, CDC42, CDK5RAP1, CELF2, CENPF, CHMP5, CHRNA2, CHRNB2, CLCN3, CLP1, CNGB1, CNOT1, CNPY2, CNTNAP1, COL1A1, COMT, CRTC2, CTDP1, CTNNA2, CUL3, CXCL12, CYBRD1, DBH, DDC, DGAT2, DKK3, DLG1, DNAH7, DNAJA3, DNAJC15, DNAJC17, DNPH1, DPF1, DPYSL2, DTNBP1, DYNC1I2, DYNC2I2, EIF2AK2, EIF2B3, ELN, ELOVL5, ENDOG, EPB41L3, ERBB4, ERBIN, ERI1, ESPL1, EZH2, FBXL15, FGF10, FGF21, FGFR1, FOXO3, GABRB1, GDF5, GFAP, GIPR, GLRX2, GMFG, GSS, GTF3C3, GUCA1A, HAX1, HCFC2, HDAC4, HEXB, HHAT, HNMT, HOMER2, HOOK2, HSP90AA1, HYAL1, ID2, IFNK, IFRD1, IFT52, INPP5D, INSRR, JAG1, JAK2, JAM3, KCNQ1, KDELR3, KDM2B, KDR, KIF1B, KIF2A, KITLG, KLF6, LAMTOR2, LBX1, LETM2, LIMA1, LIPC, LRRTM2, MAFK, MANBA, MAP1LC3A, MAPK1, MAPKAPK5, MCCC1, MED1, MED13, MEF2C, MELK, MGAT3, MGST1, MSH2, MTMR3, MUSTN1, MVB12A, NCK2, NEDD4, NEDD4L, NEFH, NFATC3, NGEF, NLK, NOP56, NPC1L1, NPHP3, NPPB, NRBF2, NRCAM, NRG1, NRP1, NRXN1, NT5C2, NTMT1, PAFAH1B1, PALS2, PARD6A, PASK, PCBP4, PCDHB4, PDE2A, PDGFRB, PDIA3, PDS5B, PIAS4, PICALM, PIK3C2A, PLA2G10, PLEKHA7, POLQ, PPARG, PPARGC1A, PPP1R16B, PPP2R5B, PPP2R5E, PRDM11, PRKCB, PRKCZ, PRSS21, PRSS3, PSMB2, PTGES3, PTK2B, PTPRO, PUM2, QKI, RAB27A, RC3H1, RHOA, RORA, RPH3A, RPS6KB1, RUFY3, SCD, SCN5A, SEPTIN4, SF3B1, SGCZ, SIRT1, SIRT2, SLC12A2, SLC25A12, SLC25A17, SLC25A27, SLC39A8, SLC4A4, SLC4A8, SLC7A6, SLC8A3, SMC4, SNCA, SOS1, SP100, SPHK2, SPPL3, SPTLC1, SRF, STAG3, STAT6, STEAP3, STIMATE-MUSTN1, STK16, STXBP2, SUN2, SYNGR1, SYT1, SYT11, SYT7, TECR, TERF1, TGFBR1, TGFBR2, THRSP, TINF2, TM9SF4, TMED2, TRMO, TSG101, TTBK1, TTC28, TTLL5, TUBGCP4, UBIAD1, UGDH, UGGT2, USP28, VPS35, VPS4A, WBP11, WNT5A, XRCC5, XRCC6, YEATS4, YWHAE, ZAP70, ZC3H7B, ZRANB3
